Paper: PMC8446194
Gene lists read by software from the paper's tables and supplementary files (Rummagene). Names were converted to human gene symbols, whatever the organism studied; row order is not kept.

Column: Table_1.DOCX-0-Abbreviation
Caption: deubiquitinase BRCC36 [BRCC3], pericentrin [PCNT], and other genes involved in dwarfism] (20) (See the **Supplementary Table 1**)  Click here for additional data file
Genes (22): CPAP, RBBP8, HRAS, DFFA, AKT2, CEP152, ACTA2, BRCC3, MMD, KRAS, ATR, NOTCH2, AKT1, PTPN11, MAP2K1, PCNT, GUCY1A1, HP, BRAF, CYREN, JAG1, CEP63
